Paper: PMC4791217
Gene lists read by software from the paper's tables and supplementary files (Rummagene). Names were converted to human gene symbols, whatever the organism studied; row order is not kept.

Column: nihms712222.nxml--Gene_Name
Caption: units and were calculated by 2ˆ(−delta delta CT) method. Primer sequences are listed in **Table 1**  Murine sequences of primers used in the qPCR gene-expression analysesCTGFαSMACXCR4CXCL12CXCR1CCL20CCL22ICAM1IL-8MMP3MIP-2γIGF-1RIRS1IRS2TGFβFAPCol IAIL-17AIL-17FIL-21IL-23RRORγtCXCL7CXCL5CCL2CCL5IL-11IL-6CCR2TNFαIL-1βIL-23IL-22IFNγIFNαIL-4IL-10IL-12RPL32GAPDH
Genes (25): CCL2, CCL20, CCL22, CCL5, CCN2, CCR2, CXCL12, CXCL5, CXCR1, CXCR4, FAP, GAPDH, ICAM1, IL10, IL11, IL17A, IL17F, IL22, IL4, IL6, IRS1, IRS2, MMP3, PPBP, RPL32
